Paper: PMC8372062
Gene lists read by software from the paper's tables and supplementary files (Rummagene). Names were converted to human gene symbols, whatever the organism studied; row order is not kept.

Column: MGG3-9-e1693-s001.docx-0-Gene
Caption: uncertain significance were identified in individuals 14‐FA and 16‐FA and are reported in Table **S2**  Table S2  Click here for additional data file
Genes (5): FANCD2 FANCA FANCI SLX4 PALB2

Column: MGG3-9-e1693-s005.docx-0-Gene
Caption: Table S4  Click here for additional data file
Genes (7): FANCG FANCI FANCC FANCA FANCL FANCD2 FANCE
